Source: Rummagene, which extracts columns of genes from supplementary tables. Genes are given as human symbols even where the study used another organism, and not in the table's order.

Genes (22): ACSL1, APP, CAT, CCL5, CD38, CD47, CD8A, CREB1, DICER1, DNM1L, FOXO3, GNAS, IRF7, MED23, NCOA1, NFATC1, NME1, OGT, PIK3CA, TNFRSF4, UBE2B, YBX1
Column: main.nxml--Gene_names
Caption: Fig. 4. The annotated forms of the identified hub genes are listed in the **Table 2**  Annotation of hub genes as protein coding genes in Uniport. In addition to this, the complete functional annotation of the genes is provided in the supplementary dataCREB1CD8APIK3CACATFOXO3APPDNM1LNCOA1CD47NME1GNASIRF7MED23CD38CCL5TNFRSF4DICER1UBE2BYBX1ACSL1OGTNFATC1

Paper: PMC9280245
